Paper: PMC3855055
Gene lists read by software from the paper's tables and supplementary files (Rummagene). Names were converted to human gene symbols, whatever the organism studied; row order is not kept.

Column: pone.0079792.s002.xlsx-DIL_vs_Ctl1_UNAJD001_FC13_v2-Gene_Symbol
Caption: the DCM and CNT groups. The results of the microarray experiment are shown in **Table S1**  Gene expression differences between DCM and CNT groups. p < 0.01 and FC ≥ 1.3.(XLSX)  Click here for additional data file
Genes (477): AASS, ABCB1, ABCC5, ABCG1, ACKR1, ADCY5, ADM, ADPRH, ADRA1A, ADRB1, AKAP8, AMER1, ANKRD1, ANKRD28, ANKRD36B, ANO2, AP3M2, APBB3, APEX1, APH1A, APOBEC2, APOL4, ARAF, ARFGAP3, ARHGAP10, ARHGAP26, ARL17A, ART3, ASB12, ASB15, ATF4, ATPSCKMT, ATXN3, ATXN7L1, B4GALNT3, B4GALT6, BAIAP2L1, BCL3, BCL7B, BLOC1S6, BMAL1, BRCA1, BTNL9, C19orf12, C1orf21, C21orf91, CA14, CACNA1C, CACNB2, CADPS2, CALM2, CALR, CCDC69, CCDC85A, CCL2, CCND1, CD109, CD14, CD59, CDCA7L, CDH13, CDIN1, CDK14, CDK19, CDNF, CFDP1, CHORDC1, CHRAC1, CHRM2, CHST9, CHSY1, CIART, CIRBP, CLCN3, CLEC2B, CLGN, CLIC2, CLMP, CMPK2, COL4A1, COL5A2, COLEC10, COMMD1, COQ10A, COQ5, COQ8A, CPEB2, CPNE3, CPT1A, CREB3, CREB5, CRLS1, CSF1, CTDSP2, CTDSPL, CYB5A, CYB5R1, CYGB, CYP2J2, CYSLTR2, DCAF11, DCUN1D3, DDX17, DDX3X, DDX3Y, DEDD, DEK, DENND10, DENND5B, DGCR6, DNAJB11, DOCK4, DPP8, DUSP10, DYNLL1, DZIP3, E2F8, ECM2, EEIG2, EGLN3, EIF1AY, EIF4B, EIF4EBP2, ELOVL2, ELOVL7, EMC2, ENAM, ERBB2, ESRRG, ETS2, ETV6, FADS1, FAM124B, FAM13B, FAM53B, FAM89B, FBXO42, FBXO9, FCGR1A, FCHSD2, FGD6, FGF18, FHL5, FILIP1, FLNB, FOXRED2, FRZB, FSTL3, FURIN, GABPB2, GALC, GALNT17, GAREM1, GBP1, GBP4, GBP7, GDE1, GIPC2, GLUL, GNA12, GOLPH3, GON7, GPAM, GPATCH4, GPCPD1, GPD1L, GPRIN3, GPX3, GRPEL2, GSTM4, GUCA1C, H2AZ1, HCN4, HEXIM1, HEY2, HGF, HMBOX1, HMGB2, HMGN2, HNRNPH3, HPGD, HPGDS, HRH2, HS3ST3B1, HSPA1B, HSPH1, HYOU1, ICAM1, IDO1, IER5, IFI16, IFI30, IFIT1, IFT43, IGF2R, IHO1, IL17RD, IL33, ILRUN, INTS2, INTS3, IRX3, ITGB3, ITIH5, JPH1, KAT2A, KATNIP, KCNAB1, KCND3, KCNJ5, KCNJ8, KCNK1, KCTD1, KDM5D, KIAA0040, KLF7, KLHDC2, KLHDC3, KLHL41, KREMEN1, KY, KYAT3, L3MBTL4, LAMB1, LARP6, LBH, LDAF1, LEO1, LGR4, LIPE, LMO3, LMO7, LNPK, LPAR3, LPAR4, LPCAT4, LRIG1, LRP5, LRRC10, LRRC17, LRRC37A2, LRRC37A3, LRRC37B, LSAMP, MAEL, MAN1C1, MAP4K4, MARCHF11, MCF2L, MCRS1, MED17, MED31, MEIS1, MEOX2, MGLL, MID1IP1, MLF2, MLYCD, MME, MMP16, MMRN2, MT1E, MTHFR, MTUS2, MX2, MYL12A, MYO15B, NANOS1, NCBP1, NDST1, NEXN, NGFR, NIPA2, NISCH, NKX2-5, NLGN1, NMNAT2, NR1D2, NRIP1, NRSN2, NT5C2, NXF1, ODC1, OGA, OGT, OSMR, P2RY2, P4HA2, PAFAH2, PAN2, PARM1, PCGF6, PCSK5, PDE1C, PDLIM3, PDZD2, PDZRN3, PEPD, PER3, PFDN6, PFKM, PGPEP1, PHACTR1, PHF1, PHTF2, PIGW, PIK3C2B, PILRB, PITPNM2, PKD1L2, PLA1A, PLA2G5, PLA2R1, PLOD1, PLPP7, PLRG1, PLXNC1, POF1B, PPID, PPP1CC, PPP1R1C, PPWD1, PREX2, PRICKLE1, PRKD1, PRXL2A, PSMB5, PSMB9, PSMD7, PTDSS1, PTP4A3, R3HCC1, RAB29, RAB40B, RAB9A, RABGEF1, RAF1, RAP1A, RASSF3, RASSF4, RBM10, RBM3, RBM39, RBMX, RCSD1, RDH10, RHOJ, RIPK2, RNF126, RNF180, RPL13, RPP25L, RPS4Y1, RPS6KA2, RRN3, RSRP1, RUVBL1, RXYLT1, SCN2B, SCN3A, SEC61A1, SELE, SELENBP1, SELENOM, SEMA3A, SEMA3D, SEMA4B, SEMA5A, SEMA6B, SENP2, SEPTIN11, SERPINA3, SFMBT1, SFRP4, SGCG, SH3BGRL2, SH3RF1, SH3RF2, SH3TC2, SHISA4, SIAE, SLC1A4, SLC25A12, SLC29A1, SLC36A4, SLC39A7, SLC41A1, SLC60A2, SLC6A1, SLCO1C1, SLCO3A1, SLTM, SLX4IP, SMAD6, SMCO4, SMIM19, SMOC2, SMYD1, SMYD4, SNRPB, SNX25, SORCS1, SPOCK2, SPPL2A, SREBF1, SRPRB, SSX2IP, STAT3, STEAP3, STK35, STK38, STRADB, STYXL1, SULT1A2, SUSD4, SV2B, TADA2B, TAP2, TARS2, TBX5, TCEA3, TCIM, TFPI2, TGFBR2, TGFBR3, TIMP4, TM4SF1, TM4SF18, TMED5, TMEM245, TMEM260, TMEM65, TMOD2, TMX4, TNFRSF12A, TNNT1, TP53INP2, TRIM22, TRIM8, TRMT13, TSPAN11, TSPYL2, TTC21B, TTLL3, TXNIP, UBAP1, UBE2J1, UHRF2, USP40, USP9Y, UTY, VAT1L, VCAM1, VEGFA, VRK2, WARS1, XPO1, ZBTB14, ZC3H12C, ZCCHC14, ZFX, ZMAT1, ZMAT4, ZNF117, ZNF135, ZNF160, ZNF404, ZNF493, ZNF525, ZNF577, ZNF658, ZNF711, ZNF774, ZNF780B, ZNF827, ZNF83, ZNF844

Column: pone.0079792.s003.xlsx-Hoja1-Gene_Symbol
Caption: to the cardiac voltage-gated ion channel activity functional category according to the DAVID programme (**Table S2**)  Cardiac voltage-gated ion channel genes identified by DAVID programme based on the microarray results. (XLSX)  Click here for additional data file
Genes (13): CACNA1C, CACNB2, CLCN3, CLIC2, HCN4, KCNAB1, KCND3, KCNJ5, KCNJ8, KCNK1, KCTD1, SCN2B, SCN3A
